Paper: PMC6196006
Gene lists read by software from the paper's tables and supplementary files (Rummagene). Names were converted to human gene symbols, whatever the organism studied; row order is not kept.

Column: 12872_2018_933_MOESM7_ESM.xlsx-Sheet1-Additional_file_7_RTK_similarity_and_identity_between_pig_and_human_NA_sequence_not_available_for_pig
Caption: (median global similarity = 93.1%) and global similarity of 92.4% for ROR1 (Additional file **7**)  RTK similarity and identity between pig and human. (XLSX 12 kb)
Genes (55): INSR DDR1 ALK EPHB4 EPHB3 FGFR3 PDGFRB EPHA6 ROR1 EPHB2 EPHA4 FLT4 DDR2 NTRK2 EPHA3 CSF1R TYRO3 EPHA7 FGFR2 EPHB6 ROR2 MERTK AXL FLT1 EGFR MET NTRK1 PTK7 ERBB4 FGFR1 EPHA8 EPHA1 TEK INSRR PDGFRA LTK STYK1 RYK ERBB3 IGF1R EPHA2 KIT FGFR4 ERBB2 EPHA10 EPHA5 ROS1 EPHB1 MST1R RET KDR FLT3 TIE1 MUSK NTRK3

Column: 12872_2018_933_MOESM1_ESM.xlsx-Sheet1-Additional_file_1_RTKs_included_in_in_silico_analysis_of_expression_from_IST_Online_data
Caption: expression in samples representing healthy heart (n = 62), acute myocardial infarction (n = **1**)  RTKs included in in silico analysis of expression from IST Online data. Statistical analyses of differences in RTK mRNA expression between samples representing healthy human heart and ischemic cardiomyopathy or acute myocardial infarction. (XLSX 15 kb)
Genes (52): INSR RET MUSK KDR NTRK1 EPHA6 NTRK2 FGFR4 MET ERBB2 EPHB6 AXL ERBB4 EGFR MERTK CSF1R EPHA5 MST1R FLT1 NTRK3 EPHA1 FLT3 ROR1 TIE1 ALK FGFR1 IGF1R INSRR FGFR2 ERBB3 EPHA8 EPHA7 DDR1 EPHA10 LTK KIT ROR2 RYK FGFR3 EPHB2 EPHB4 TEK DDR2 EPHA4 EPHB1 PDGFRB TYRO3 PTK7 ROS1 EPHA2 PDGFRA EPHA3

Column: 12872_2018_933_MOESM1_ESM.xlsx-Sheet1-Unnamed_8
Genes (49): INSRR PDGFRB EPHA3 FGFR3 FGFR1 NTRK1 EGFR NTRK2 DDR1 FGFR4 DDR2 EPHB2 FLT3 EPHA5 MERTK MUSK EPHB6 RYK EPHA1 PDGFRA MET TEK KDR EPHA2 PTK7 ALK EPHB1 INSR ERBB2 AXL EPHA4 LTK FGFR2 ROR2 KIT MST1R FLT1 CSF1R TYRO3 EPHA7 ROS1 ERBB4 EPHB4 TIE1 ERBB3 IGF1R RET ROR1 NTRK3
